Source: Rummagene, which extracts columns of genes from supplementary tables. Genes are given as human symbols even where the study used another organism, and not in the table's order.

Genes (16): CCR7, CD4, CD79A, CD8A, CD8B, HLA-DPA1, HLA-DPB1, HLA-DQB1, HLA-DRA, ITGAM, ITGAX, MS4A4A, NOS2, NRP1, PTGS2, VSIG4
Column: atm-11-01-10.nxml--Immune_cell
Caption: expression with immune cell markers in OV using the GEPIA database. As demonstrated in **Table 5**  GEPIA database investigation of the relationship between immune cell markers and P2RY14 in ovarian cancerB cellCD79ACD8+ T cellCD8BCD4+ T cellM1PTGS2NOS2M2VSIG4MS4A4ANeutrophilsITGAMCCR7Dendritic cellHLA-DPA1HLA-DRAHLA-DQB1HLA-DPB1NRP1ITGAX

Paper: PMC9906193
